Paper: PMC10593041
Source: Rummagene, which extracts columns of genes from supplementary tables. Genes are given as human symbols even where the study used another organism, and not in the table's order.

Column: media-1.xlsx-Table_S10-Unnamed_5
Caption: studies have leveraged genetic information to investigate the connections between PUFAs and brain disorders (**Supplementary Table S1**)  Table S1. Literature review on PUFA-brain disorders Mendelian randomization studiesTable S2. Dataset characteristicsTable S3. Pairwise genetic correlations between cPUFAs and brain disordersTable S4. MiXeR univariate estimates and bivariate estimates between cPUFAs and brain disordersTable S5. MiXeR bivariate estimates between brain disordersTable S6. MiXeR bivariate estimates between cPUFAsTable S7. Forward MR results inferring the causal effect of cPUFAs on brain disordersTable S8. Reverse MR results inferring the causal effect of brain disorders on cPUFAs levelsTable S9. Pairwise colocalization analysis and fine-mapping resultsTable S10. Functional annotation of colocalized and fine-mapped SNPs by VEPTable S11. Gene-set enrichment analysis of 36 candidate genes using FUMA GENE2FUNCTable S12. Genetic instruments included in the omega-3%-BIP MR analysis
Genes (29): ADH6, MAP1A, HLA-DQB1, MYRF, SNX17, TRIM39, TRIM39-RPP21, DAGLA, ADARB1, FADS1, RMI1, VWA7, APOM, GCKR, EIF2B4, FUT1, TMEM258, QNG1, KDF1, ZNF513, GKAP1, HLA-B, FGF21, APOE, MPHOSPH9, BAG6, CLPTM1, MSRA, FADS2
